Paper: PMC7021553
Source: Rummagene, which extracts columns of genes from supplementary tables. Genes are given as human symbols even where the study used another organism, and not in the table's order.

Column: mmc2.doc-1-ID
Caption: Supplementary data 2
Genes (19): AICDA, BAD, BAK1, BAX, BBC3, BCL2, BCL2L11, BCL2L2, BCL6, BID, BIK, BIRC3, BMF, BOK, DNMT1, DNMT3A, DNMT3B, FAS, MCL1
